Paper: PMC11946503
Gene lists read by software from the paper's tables and supplementary files (Rummagene). Names were converted to human gene symbols, whatever the organism studied; row order is not kept.

Column: main.nxml-Table_1-PRR
Genes (6): NOD1 RIGI STING1 TLR4 TLR5 TLR9
